Paper: PMC10007766
Source: Rummagene, which extracts columns of genes from supplementary tables. Genes are given as human symbols even where the study used another organism, and not in the table's order.

Column: 12935_2023_Article_2891.nxml--Gene_miRNA
Genes (13): AAGAB, EGR1, ELAC1, FUS, GAPDH, JADE3, KCNIP2, NHSL3, NKX3-1, PHC3, PLCXD2, RAB10, ZNF124
